Paper: PMC12753778
Source: Rummagene, which extracts columns of genes from supplementary tables. Genes are given as human symbols even where the study used another organism, and not in the table's order.

Column: 41598_2025_27933_MOESM4_ESM.docx-0-Gene
Genes (7): ABCG2, FAS, IL1A, SLC22A12, SLC22A8, PPARA, IL6
